Paper: PMC11321297
Source: Rummagene, which extracts columns of genes from supplementary tables. Genes are given as human symbols even where the study used another organism, and not in the table's order.

Column: mmc2.xlsx-Proteins-Gene_names
Genes (568): RPL11, MRPL22, AKAP8, U2AF2, XRCC5, EIF3L, LARP4B, SFPQ, TOP2A, GIPC1, RPL13, HNRNPUL2, PGRMC1, PRPF19, SFXN1, BMP2K, MRPS7, EBNA1BP2, SRP9, DDX39B, HNRNPD, IGLL5, SRSF12, PUM2, CLTC, RBMS1, SNRPD1, TNRC6B, SERBP1, H2BC21, EXOSC3, RPS2, SNU13, ILDR1, ZIC2, STRBP, EXOSC5, LDHB, PHAX, ATG12, KHSRP, MRPL15, CKAP4, VPS13A, SMARCA5, RPS17, RPS11, RPSA, SNRPD2, XRN2, UBAP2L, RPS14, MRPL19, IRS4, EEF1A1, RPL17, ATP1B3, SNX9, SNRPF, ILF2, G3BP1, CMSS1, RPS15A, EIF5AL1, GTPBP10, DHCR7, DHX9, RPL10, BAG4, SNRPA, SEC23B, SEC24A, H4C16, NGRN, RPL21, TUBA1B, KLHDC10, KPNA2, IPO9, SRBD1, RBMX, RPLP2, EXOSC6, RPL27, RFC1, GTF2I, HSPA1A, RUVBL2, ANGEL1, DDX10, DHX36, EIF2A, EXOSC7, RPS27A, SRPK1, GLUD1, NOP58, ELAVL2, HNRNPF, XTBD1, LARP4, RPS25, FAM120A, IGF2BP3, RPS3A, TRIM21, MRPS16, SNRPB, KPNA1, TRIM28, RBM28, RPL4, CTPS1, RPL26, EEF1G, EIF2S3, RPL27A, KLB, IMMT, SRSF6, ATP2A2, RPL28, CARM1, GAPDHS, HNRNPH3, ADAR, DNAJC10, HSP90AB1, FCRL5, TRIM25, HNRNPC, MTERF3, SLC3A2, SART3, PTCD1, RPL7A, SEC13, EXOSC4, SMARCE1, DDX18, RPS7, CHLSN, RPF2, TUBB4A, PARP1, YARS2, EIF4A1, SCAF8, KLHL13, SNRPE, PRKRA, NCBP1, MRPS9, FARSA, RPL3, RPS8, RBM6, SEC24B, RPL7, ANXA1, MRPS27, RPL37A, RPL18, HSPA8, RBM34, DDX21, ATXN2, RPL23A, MTDH, TRA2B, TSLIG3A, MTREX, SRSF7, C1QA, LBR, UQCRC2, PHGDH, DHX30, ZCCHC8, ZC3H11A, PHF6, RPLP0, AIFM1, RRP1B, EMC2, ALDH18A1, DDB1, H3-3B, RPS10, MRPL4, TRUB2, EEF2, MRPL54, NT5DC2, SNRPC, HNRNPM, RBFOX2, STAU1, SNRPD3, YWHAE, DKC1, MC2R, YTHDF3, MRPS23, RPL23, CRKL, NOP56, LARP1, ACTL6A, ATP5F1A, DDOST, RPL13A, HNRNPA2B1, SRSF1, SMARCD2, YTHDF1, NUP42, KRR1, TRA2A, HNRNPR, SF1, MRPL3, XPNPEP3, RBBP7, HNRNPUL1, ATP5MK, H2AC20, SEC16A, CPNE8, HNRNPDL, AFG3L2, SRI, TOP1MT, DNA2, MATR3, UPF1, MOV10, RRS1, SRP14, PURA, EWSR1, MRPL39, KLHL12, TXN, DDX55, HNRNPAB, PABPC1, MSI2, RPS27, RPL32, HSPA5, RBM39, PGAM5, ELAVL1, TARDBP, NCBP2, ZNF326, EXOSC9, HNRNPA0, ATXN2L, STAU2, RPL5, MRPS18B, EEF1E1, TUBA4B, FLG2, NVL, NOP2, NUFIP2, PRR3, TFG, MT-CO2, RBM3, TFB1M, DECR1, SLC25A11, HOXA5, SRRT, LRRC59, TOP2B, IGF2BP1, LGALS3BP, MYBBP1A, PTBP1, FXR1, RPL10A, PABPC4, WDR6, FBL, MRPS35, MAGOH, RPS13, ABCF1, HSPD1, PAIP1, KLHL22, SLC25A1, DDX41, SYNCRIP, EIF3G, ATP1A1, RPL19, DDX1, ATP5MG, DDX6, ISG20L2, DAZAP1, DNAJA1, G3BP2, FAM50A, RPL29, DHX37, ACTB, KARS1, HNRNPA1, PDCD6, RPP30, SSR1, AKAP8L, CCT2, ALB, RTCB, RPL14, DDX3X, EXOSC10, SLC25A5, GAR1, RPS29, HNRNPL, NKRF, RALY, RBM42, SKP1, RFC3, RPL24, SRSF9, CSE1L, SEC24C, RPS19, RSL1D1, TRAP1, EIF3B, ANKRD30B, TNRC6C, MRPS26, AGO1, EIF3CL, GEMIN4, PRMT1, RPL30, AGO2, RPL38, RPS21, RTCA, RPS20, CAD, YBX1, ZFR, AGL, ZYG11B, SLC25A3, TRNAU1AP, KBTBD3, HSD17B12, APOBEC3C, RPS23, RPS16, CNTNAP4, RPS24, EIF3F, NPM1, PRDX4, ATP5F1B, LSM4, DHX15, KRI1, FUBP3, ZC3HAV1, ERAL1, EIF2S2, PABPN1, TRMT1L, RPS4X, DHX29, MRPS6, SNRPG, FMR1, ILF3, FUBP1, DROSHA, SNRNP70, NSUN2, ERH, RPN1, RPN2, RPL22, RPS18, TIA1, MRM3, BRCC3, MRPS22, SRSF5, IGF2BP2, TUBA1A, LYAR, PRPF6, RPL12, RPL18A, RPL8, SMARCC1, HACD3, MRPL49, YBX3, HNRNPA3, NUCLEOLIN, SNRPA1, HNRNPH2, RPS9, RPS26, BRIX1, HNRNPK, RCHY1, NIFK, RPS28, AGPAT1, ALYREF, RBM14, PPP1R10, GRN, HSPA9, SF3B3, EIF4A3, DIMT1, PHB1, C1QBP, RPL36, CDC5L, SMARCA4, SUN2, ZCCHC3, SRSF8, HNRNPH1, MAZ, GRPEL1, MRPS34, NIP7, CIRBP, HSP90AA1, NXF1, PIP, SF3B2, RPS6, TFAM, RPL15, RPL22L1, AMZ2, GFM2, SLC25A13, PCBP1, DDX5, LARP7, XPO1, TMEM33, CSDE1, RCN2, S100A9, HNRNPU, SRSF3, GNL3, SS18, PWP1, ELOB, EIF3A, RO60, FARSB, GRWD1, YTHDC2, RPL6, HSPH1, H1-10, LANCL1, RUVBL1, TSR1, CANX, RPS15, PCBP2, PURB, RPS12, LDHA, SETX, PCMT1, MRPS31, SF3B1, C8orf33, XPO5, RPS5, DLX2, RPLP1, DDX47, MKRN2, DHX57, XRCC6, DDX17, MMS19, MRPL38, MRPS2, ZC3H8, TAF15, TOE1, TIAL1, RPL35A, RNMT, TUBB, GTPBP4, UPF3B, RBM7, MRPL50, RBM8A, TIMM50, KHDRBS1, EIF2S1, ACTA1, RPL31, NONO, CRBN, RACK1, UBTF, EEF1B2, PPAN, DAP3, MRPL11, MDH2, EIF3H, ATAD3B, MRPS28, RTRAF, TECR, AGO3, SSB, FUS, RPL36AL, DDX28, CAPRIN1, PKP1, TNRC6A, PTBP2, PRPF39, EYA4, SERPINB4, YTHDC1, CSNK1A1L, SLC25A6, RPL35, H1-2, EIF3E, CHD6, DDX50, YTHDF2, RPS3, EMD, QARS1, DARS1, EFTUD2, DNAJA3, FASTKD2, TMA16, PFN1, EIF3D
